Paper: PMC12877062 (part 2 of 2)
Source: Rummagene, which extracts columns of genes from supplementary tables. Genes are given as human symbols even where the study used another organism, and not in the table's order.

Column: 41413_2025_501_MOESM5_ESM.xlsx-Endothelia-gene
Genes (2426): A1BG, A2M, AAK1, ABCA4, ABCB1, ABCD4, ABCG2, ABHD17A, ABHD17B, ABI3BP, ABL2, ABLIM1, ACACB, ACADS, ACADVL, ACAN, ACAT1, ACE, ACKR1, ACKR2, ACKR3, ACOT7, ACOT9, ACP5, ACSL3, ACTB, ACTN1, ACTN4, ACVRL1, ADAM10, ADAM12, ADAM15, ADAM17, ADAM9, ADAMTS1, ADAMTS12, ADAMTS2, ADAMTS4, ADAMTS6, ADAMTS7, ADAMTS9, ADAMTSL1, ADAMTSL2, ADAMTSL3, ADCY4, ADD1, ADD3, ADGRF5, ADGRL2, ADGRL4, ADIPOR2, ADIRF, ADK, ADM, ADM5, ADRA2C, AEBP1, AFAP1, AFAP1L1, AFAP1L2, AFDN, AGAP1, AGPAT1, AGPAT5, AGTRAP, AHI1, AHNAK, AIF1L, AKAP12, AKAP13, AKNAD1, AKR1A1, AKR1B1, AKR1C1, AKR1C2, AKR1C3, AKR7A2, ALAS1, ALDH1A2, ALDH1A3, ALDH2, ALDH3A2, ALPK3, ALPL, AMD1, ANGPT2, ANGPTL1, ANGPTL2, ANGPTL4, ANGPTL5, ANK2, ANKH, ANKRD28, ANKRD29, ANKRD37, ANKS1A, ANO2, ANPEP, ANTXR1, ANTXR2, ANXA2, ANXA3, ANXA4, ANXA5, AP1S1, APBA2, APBB2, APEX1, APH1B, APLN, APLNR, APLP2, APOE, APOL4, APOLD1, APP, AQP1, ARC, ARF6, ARGLU1, ARHGAP10, ARHGAP18, ARHGAP20, ARHGAP21, ARHGAP24, ARHGAP29, ARHGAP32, ARHGAP4, ARHGAP6, ARHGDIB, ARHGEF12, ARHGEF37, ARHGEF7, ARID1B, ARID5A, ARID5B, ARL15, ARL2, ARL2BP, ARL4A, ARL4C, ARL5B, ARL6IP1, ARL6IP5, ARPC2, ARPC3, ARPC5, ARPC5L, ARRDC3, ARSJ, ART4, ASAP1, ASAP2, ASGR1, ASPN, ASRGL1, ASS1, ATF3, ATF4, ATF6, ATOH8, ATOSA, ATP10A, ATP10D, ATP11C, ATP13A3, ATP1A1, ATP1B1, ATP1B3, ATP2A3, ATP2B1, ATP2B4, ATP5F1B, ATP5F1D, ATP5F1E, ATP5MC3, ATP5MF, ATP5MG, ATP5MK, ATP5PF, ATP5PO, ATP6V0E1, ATP6V1F, ATP8A1, ATP8B1, ATP9A, ATXN3, AUTS2, AXL, AZIN1, AZIN2, B2M, B3GAT3, B3GNT5, B3GNT7, B4GALT1, BACE2, BACH2, BAG1, BAG3, BANF1, BASP1, BAX, BAZ1A, BBC3, BBS9, BCAM, BCAP29, BCAP31, BCAT1, BCHE, BCL10, BCL3, BCL6B, BCL7C, BEX3, BEX4, BGN, BHLHE40, BICC1, BICD1, BID, BIRC3, BIRC6, BLOC1S1, BLVRB, BMP1, BMP2, BMP2K, BMP4, BMPR2, BMX, BNC2, BOC, BORCS7, BRD2, BST2, BTBD3, BTBD9, BTF3, BTG1, BTG2, BTNL9, BZW2, C11orf96, C12orf57, C12orf75, C17orf67, C19orf33, C1QA, C1QB, C1QBP, C1QTNF1, C1QTNF3, C1QTNF6, C1R, C1S, C1orf115, C1orf21, C1orf54, C2, C20orf204, C21orf91, C2CD4B, C6orf141, C8orf33, CACNA1C, CACYBP, CADM1, CADM3, CADPS2, CALCRL, CALD1, CALM1, CALR, CALU, CAMK1D, CAMK2N1, CAMKK2, CAPG, CAPN2, CAPS, CAPZA1, CAPZA2, CARD8, CARHSP1, CARMIL1, CASK, CASKIN2, CATSPERB, CAV1, CAV2, CAVIN2, CAVIN3, CBR1, CBR3, CBY1, CCDC102B, CCDC141, CCDC25, CCDC3, CCDC69, CCDC71L, CCDC80, CCDC85B, CCDC88C, CCL14, CCL2, CCL21, CCL23, CCL3, CCL4, CCL8, CCN1, CCN2, CCN3, CCN5, CCND1, CCNDBP1, CCNG1, CCNI, CCNL1, CCNYL1, CCRL2, CCSER1, CCSER2, CCT3, CCT4, CCT5, CCT8, CD151, CD163L1, CD164, CD200, CD248, CD276, CD2AP, CD302, CD320, CD34, CD36, CD44, CD46, CD47, CD55, CD58, CD59, CD63, CD69, CD74, CD81, CD82, CD83, CD9, CD93, CDA, CDC14A, CDC14B, CDC42, CDC42BPA, CDC42EP1, CDC42EP3, CDC42EP5, CDC42SE2, CDC50A, CDH11, CDH13, CDH5, CDK14, CDK19, CDK2AP1, CDK6, CDKN1A, CDKN1C, CDKN2D, CDKN3, CDO1, CDYL, CDYL2, CEBPB, CEBPD, CELF2, CEMIP, CEP112, CEP170, CEP85L, CEP95, CERCAM, CERS6, CERT1, CFAP36, CFD, CFH, CFI, CFL1, CFL2, CGNL1, CHCHD10, CHD1, CHD2, CHD3, CHD9, CHI3L1, CHI3L2, CHIC2, CHMP5, CHPF, CHRDL1, CHRM3, CHST12, CHST15, CHSY1, CIAO2B, CIITA, CILP, CISD1, CITED2, CITED4, CKAP4, CKS2, CLDN15, CLDN5, CLEC11A, CLEC14A, CLEC2B, CLIC1, CLIC2, CLIC4, CLIC5, CLIP2, CLMP, CLPP, CLU, CMBL, CMIP, CMTM3, CMTM7, CNKSR3, CNN3, CNOT6L, CNPY2, CNTNAP3, CNTNAP3B, COBL, COBLL1, COL12A1, COL14A1, COL15A1, COL16A1, COL18A1, COL1A1, COL1A2, COL21A1, COL3A1, COL4A1, COL4A2, COL4A5, COL5A1, COL5A2, COL6A1, COL6A2, COL6A3, COL8A1, COL8A2, COLEC12, COLGALT1, COMMD10, COMMD6, COMP, COMT, COPE, COPZ1, COPZ2, COQ10B, COQ2, CORO1C, COTL1, COX17, COX4I1, COX5A, COX6A1, COX7A2, COX7B, COX7C, COX8A, COXFA4, COXFA4L2, CP, CPLX1, CPM, CPNE2, CPNE5, CPQ, CPSF6, CPVL, CPXM1, CPXM2, CRABP2, CRACR2B, CREB5, CREM, CRHBP, CRIP1, CRIP2, CRISPLD1, CRISPLD2, CRLF1, CRTAC1, CRYAB, CRYBG3, CSF1, CSF2RB, CSGALNACT1, CSNK1A1, CSNK2A2, CSNK2B, CSRNP1, CSRP1, CSRP2, CST3, CSTB, CTDSPL, CTHRC1, CTNNA1, CTNNB1, CTSB, CTSC, CTSD, CTSF, CTSH, CTSK, CTSL, CTSS, CTSZ, CTTNBP2NL, CUBN, CUEDC1, CX3CL1, CXCL1, CXCL12, CXCL14, CXCL2, CXCL3, CXCL8, CXCR4, CXXC5, CYB561, CYB5A, CYB5B, CYB5R3, CYBA, CYBRD1, CYC1, CYGB, CYP1B1, CYRIA, CYSLTR1, CYSTM1, CYTH1, CYYR1, DAAM1, DACH1, DAD1, DAPK1, DBI, DCLK1, DCLK2, DCN, DCTN2, DCTPP1, DDA1, DDAH1, DDIT3, DDIT4, DDR2, DDT, DDX10, DDX17, DDX21, DDX3X, DDX5, DECR1, DEDD2, DENND2A, DEPP1, DEPTOR, DFFA, DGKD, DGKE, DGKH, DGKI, DHH, DHRS3, DHRS4L2, DHRS7B, DIAPH2, DIO2, DIP2C, DIPK1B, DIPK2B, DISC1, DKK3, DLG1, DLG2, DLGAP2, DLGAP4, DLL4, DMD, DMTN, DNAH6, DNAJA1, DNAJA4, DNAJB1, DNAJB11, DNAJB4, DNAJB6, DNAJB9, DNAJC3, DNASE1L3, DNM1, DNM3, DNPH1, DOC2B, DOCK11, DOCK4, DOCK5, DOCK6, DOCK8, DOK5, DPP4, DPT, DPY19L4, DPYSL3, DRAM1, DSE, DSEL, DSP, DST, DTX1, DTX4, DUSP1, DUSP2, DUSP23, DUSP4, DUSP5, DUSP6, DUSP7, DUSP8, DYNLL1, DYNLT1, DYNLT3, DYSF, EBF1, EBF3, EBPL, ECHDC1, ECHS1, ECM1, ECM2, ECRG4, ECSCR, EDEM2, EDIL3, EDN1, EDNRB, EEF1A1, EEF1B2, EEF1E1, EEF2, EEIG1, EFCAB14, EFCC1, EFEMP1, EFEMP2, EFHC1, EFNA1, EFNA5, EFNB1, EFNB2, EGFL7, EGLN3, EGR1, EGR2, EGR3, EHD4, EIF1, EIF2AK4, EIF2B3, EIF3E, EIF3I, EIF3L, EIF4A3, EIF5, EIF5A, ELAPOR2, ELF1, ELL2, ELMO1, ELN, ELOC, ELOVL7, EMB, EMCN, EMILIN1, EML1, EMP2, EMP3, ENAH, ENDOD1, ENG, ENOSF1, ENPP1, ENPP2, ENPP4, ENTPD1, ENTREP1, EPAS1, EPB41L2, EPB41L3, EPB41L4A, EPHA2, EPHA4, EPHX1, ERC1, ERCC1, ERG28, ERICH1, ERRFI1, ESAM, ESD, ESM1, ETFA, ETS1, ETS2, ETV6, EVA1C, EXOC2, EXOC3L1, EXOC3L2, EXOC4, EXOC6, EXT1, F11R, F2R, F2RL3, F8, FABP4, FABP5, FADS3, FAM107A, FAM107B, FAM110D, FAM114A1, FAM124B, FAM13C, FAM162B, FAM171A1, FAM171B, FAM174B, FAM20C, FAM229B, FAM241A, FAM3C, FAM43A, FAM89A, FANCL, FAP, FAR2, FARP1, FAT1, FAT4, FAU, FBLIM1, FBLN1, FBLN2, FBLN5, FBN1, FBXL7, FBXO17, FBXO31, FBXO9, FBXW7, FCGRT, FCHSD2, FDPS, FEM1C, FES, FEZ1, FEZ2, FGF13, FGF18, FGF2, FGF7, FGFBP2, FGFR1, FGL2, FHIT, FHL1, FHL2, FHL3, FIBIN, FIBP, FILIP1, FILIP1L, FKBP10, FKBP1A, FKBP4, FKBP5, FKBP7, FLI1, FLNB, FLNC, FLRT2, FLT1, FLT4, FMNL2, FMNL3, FMOD, FN1, FNBP1L, FNDC1, FOS, FOSB, FOSL1, FOSL2, FOXC1, FOXC2, FRMD3, FRMD4B, FRMD6, FRY, FRYL, FSCN1, FSTL1, FTH1, FTL, FUCA2, FUNDC2, FURIN, FUT8, FXYD5, FXYD6, FYN, FZD1, FZD4, FZD6, G0S2, G6PC3, GAB1, GABARAPL1, GABARAPL2, GABRD, GADD45A, GADD45B, GADD45G, GADD45GIP1, GALNT1, GALNT5, GAS1, GAS2L3, GAS6, GAS7, GASK1B, GATA2, GBE1, GBP1, GBP2, GBP4, GCHFR, GCNT1, GCNT2, GDF15, GEM, GET1, GFOD1, GFPT2, GFUS, GGA1, GGA3, GGT5, GGTA1, GHITM, GIMAP1, GIMAP4, GIMAP6, GIMAP7, GIMAP8, GIPC2, GJA1, GJA4, GJA5, GJC2, GLI3, GLIPR1, GLIPR2, GLIS3, GLRX, GLRX3, GLT8D2, GLUL, GMDS, GMFB, GMFG, GNA14, GNAI1, GNAI2, GNAI3, GNAQ, GNAS, GNB1, GNB4, GNG11, GNG12, GNG2, GNG5, GNLY, GNS, GOLGA8A, GOLIM4, GOLM1, GPAT2, GPC6, GPIHBP1, GPM6A, GPNMB, GPR146, GPRC5A, GPRC5B, GPRIN3, GPSM2, GPX3, GPX8, GRAP, GRB10, GRINA, GRN, GRPEL1, GSE1, GSN, GSTK1, GSTO1, GTF2B, GTF3A, GUCY1A1, GUSB, GXYLT2, GYPC, H1-0, H1-10, H2AJ, H2AX, H2AZ1, H3-3A, H3-3B, H4C3, HAPLN3, HBEGF, HCFC1R1, HDAC9, HDGFL3, HDIP1, HDLBP, HEBP1, HECW2, HEG1, HERC1, HES1, HES4, HES5, HEY1, HEY2, HHEX, HIC1, HIF1A, HIGD2A, HINT1, HIP1R, HIPK3, HIVEP2, HIVEP3, HLA-DMA, HLA-DPA1, HLA-DPB1, HLA-DQA1, HLA-DQA2, HLA-DQB1, HLA-DRA, HLA-DRB1, HLA-E, HLX, HMCN1, HMGB2, HMGN3, HMOX1, HMOX2, HNRNPA0, HNRNPA1, HNRNPF, HOMER3, HOOK2, HOXD10, HOXD8, HPCAL1, HS3ST1, HSD17B12, HSD3B7, HTRA1, HTRA3, HYAL2, HYCC1, IAH1, IARS2, ICA1, ICAM1, ICAM2, ID1, ID3, ID4, IDH2, IER2, IER3, IER5, IER5L, IFI16, IFI27, IFI27L2, IFI44L, IFI6, IFIT1, IFIT2, IFIT3, IFITM1, IFITM2, IFITM3, IFNAR2, IFNGR1, IFT43, IFT57, IGF1, IGF2, IGFBP2, IGFBP3, IGFBP4, IGFBP5, IGFBP6, IGFBP7, IGSF3, IL13RA2, IL15, IL1R1, IL32, IL33, IL34, IL6, IL7, ILK, IMMP2L, IMP3, INHBB, INKA1, INMT, INO80C, INPP4B, INPP5A, INSIG1, INSR, IQSEC1, IRAK3, IRF1, IRF7, IRF8, ISG15, ISG20, ISLR, ITGA11, ITGA6, ITGA9, ITGAV, ITGB1, ITGB4, ITGB5, ITGBL1, ITIH5, ITM2A, ITM2B, ITM2C, ITPA, ITPKC, ITPR1, ITPR2, ITPRID2, ITPRIPL2, ITSN1, ITSN2, IVNS1ABP, JAG1, JAG2, JAK1, JAM2, JAM3, JARID2, JCAD, JUN, JUNB, JUND, JUP, KALRN, KANK2, KANK3, KAZN, KBTBD11, KCNE4, KCNIP1, KCNJ2, KCNMA1, KCNN2, KCNN3, KCTD12, KCTD17, KDELR1, KDELR3, KDM6B, KDR, KHDRBS3, KIAA0930, KIAA1217, KIAA1671, KIF13A, KIF26A, KIRREL1, KITLG, KLF10, KLF12, KLF2, KLF3, KLF4, KLF6, KLF9, KLHL2, KLHL23, KLHL29, KLHL3, KLHL4, KLHL5, KPNB1, KRT10, KRT18, KRT19, LACTB, LAMA2, LAMA3, LAMA4, LAMB1, LAMB2, LAMC1, LAP3, LAPTM4A, LAPTM5, LAYN, LBH, LCN1, LDB2, LDHA, LDHB, LDLR, LDLRAD4, LEF1, LEPR, LEPROTL1, LGALS1, LGALS3BP, LGALS9, LGMN, LHFPL2, LHFPL6, LHX6, LIFR, LIMA1, LIMCH1, LIMD2, LIMS1, LMBR1, LMCD1, LMNA, LMO2, LMO4, LOX, LOXL1, LOXL2, LPAR1, LPCAT2, LPCAT4, LPIN2, LRATD2, LRCH2, LRG1, LRIG1, LRMDA, LRP1, LRP6, LRPAP1, LRRC1, LRRC15, LRRC17, LRRC32, LRRC8A, LRRC8B, LRRN2, LRRN4CL, LSM7, LSP1, LTA4H, LTB, LTBP1, LTBP2, LTBP3, LTBP4, LTC4S, LUM, LUZP1, LXN, LY6E, LY96, LYL1, LYN, LYPLA1, LYSMD2, LYST, LYVE1, MACF1, MAF, MAFB, MAFF, MAGED1, MAGI1, MAGI2, MALL, MAML2, MAML3, MAN1A1, MAN2A1, MANF, MAOA, MAP1A, MAP1B, MAP1LC3A, MAP1LC3B, MAP2, MAP3K1, MAP3K11, MAP3K8, MAP4, MAP4K2, MAP4K3, MAP4K4, MAPK3, MAPK7, MAPRE2, MARCKS, MARCKSL1, MARK1, MARVELD1, MAST4, MBOAT1, MBP, MCAM, MCRIP1, MCTP1, MCTS1, MCU, MCUB, MDFIC, MDK, MDM2, MECOM, MED10, MED13L, MEDAG, MEF2A, MEF2C, MEGF6, MEIS2, MEOX1, MEOX2, MET, METRNL, MFAP2, MFAP4, MFAP5, MFGE8, MFSD6, MGAT1, MGAT4A, MGAT4B, MGAT5, MGP, MGST1, MGST2, MIB1, MICAL2, MICOS10, MID1, MID2, MIDN, MIMS1, MITF, MLEC, MLF1, MMP14, MMP15, MMP2, MMP28, MMRN1, MMRN2, MOB2, MOB3B, MORF4L2, MPG, MPP7, MPPED2, MPST, MRC1, MRC2, MRGPRF, MRPL12, MRPL14, MRPL15, MRPL17, MRPL18, MRPL28, MRPL32, MRPL33, MRPL41, MRPL52, MRPS12, MRPS15, MRPS21, MRPS30, MRPS6, MRPS7, MRTFB, MSANTD3, MSL3, MSMP, MSN, MSRB3, MSX1, MT1E, MT1M, MT1X, MT2A, MTCH1, MTCH2, MTMR12, MTSS1, MTURN, MTUS1, MX1, MXRA5, MXRA8, MYADM, MYC, MYCT1, MYDGF, MYH10, MYL12A, MYL12B, MYL6, MYL6B, MYL9, MYO10, MYO1B, MYO1C, MYO1D, MYO5A, MYO6, MYO9A, MYRIP, MYZAP, MZT2A, N4BP2L2, N4BP3, NAA38, NABP1, NACA, NAGK, NALCN, NALF1, NAMPT, NARF, NARS1, NASP, NAV1, NAV3, NAXE, NBEAL2, NBL1, NCALD, NCOA7, NCOR2, NDN, NDRG2, NDRG4, NDST1, NDUFA12, NDUFA13, NDUFA6, NDUFB5, NDUFB8, NDUFS6, NDUFS7, NEBL, NECTIN3, NEDD9, NEO1, NES, NEURL1B, NEXN, NFAT5, NFATC1, NFATC2, NFE2L2, NFIA, NFIL3, NFIX, NFKBIA, NFKBIZ, NFU1, NHERF2, NHSL1, NHSL2, NICOL1, NID1, NID2, NINJ1, NINL, NKTR, NME1, NME3, NMNAT2, NMT2, NNMT, NOCT, NOD1, NOP53, NOSTRIN, NOTCH2, NOTCH3, NOTCH4, NOVA1, NPC2, NPDC1, NPEPPS, NPM1, NPPC, NPR3, NPTN, NQO1, NR2F1, NR2F2, NR3C2, NR4A1, NR4A2, NR4A3, NR5A2, NRARP, NRAS, NREP, NRG3, NRGN, NRN1, NRP1, NRP2, NT5C, NT5C3B, NT5DC2, NT5E, NTAN1, NTHL1, NTN4, NTPCR, NUAK1, NUDCD1, NUDT14, NUDT4, NUFIP2, NUPR1, NXN, NXT1, OAF, OASL, OAT, OAZ1, OAZ2, OCIAD2, ODC1, ODF2L, OGN, OLFM1, OLFML2A, OLFML2B, OLFML3, OMD, OPTN, ORAI1, ORAI2, ORMDL2, OSBPL1A, OSBPL3, OSER1, OSMR, OST4, OTULINL, P3H1, P3H2, P3H3, P4HA1, P4HA2, P4HA3, P4HB, PABPC1, PACSIN2, PAICS, PAIP1, PAK2, PALD1, PALLD, PALM, PALM2AKAP2, PALMD, PAM, PAPLN, PAPSS1, PAPSS2, PAQR3, PARD3, PARD3B, PARD6G, PARK7, PARVA, PAWR, PAXX, PBX1, PCBD1, PCCA, PCDH1, PCDH12, PCDH17, PCDH19, PCDHGA12, PCED1B, PCID2, PCLO, PCMTD1, PCOLCE, PCOLCE2, PCSK5, PCSK6, PDCD4, PDE10A, PDE1A, PDE4B, PDE4D, PDE4DIP, PDE7B, PDE8A, PDGFA, PDGFB, PDGFD, PDGFRA, PDGFRB, PDGFRL, PDHB, PDIA3, PDIA5, PDIA6, PDK4, PDLIM1, PDLIM2, PDLIM4, PDLIM5, PDPN, PDZD2, PEAK1, PECAM1, PEG10, PELI1, PELI2, PEPD, PERP, PFDN1, PFDN5, PFN1, PGAM1, PGF, PGM2L1, PGM5, PHB1, PHLDA1, PHLDA2, PHLDB2, PHPT1, PHTF2, PHYH, PHYKPL, PIEZO2, PIK3C2B, PIK3R1, PIK3R3, PIM1, PIM3, PIR, PKD1, PKD1L1, PKHD1L1, PKIG, PKN3, PKP4, PLA2G2A, PLA2G4C, PLAC9, PLAGL1, PLAT, PLAU, PLAUR, PLCB1, PLCB4, PLCE1, PLCL1, PLD1, PLD3, PLEKHA4, PLEKHA5, PLEKHA7, PLEKHB2, PLEKHF2, PLEKHG1, PLEKHG3, PLEKHH2, PLEKHJ1, PLEKHO2, PLIN2, PLIN5, PLK2, PLK3, PLLP, PLOD1, PLOD2, PLP2, PLPP1, PLPP2, PLPP3, PLS3, PLSCR1, PLSCR4, PLTP, PLVAP, PLXDC1, PLXDC2, PLXNA2, PLXND1, PMAIP1, PMEPA1, PMP22, PMPCB, PMVK, PNKP, PNP, PNPLA2, PNPLA4, PNRC1, PODN, PODXL, POLE4, POLR1F, POLR2E, POLR2L, POMP, POSTN, PPA1, PPARG, PPFIBP1, PPIA, PPIB, PPP1R14A, PPP1R15A, PPP1R15B, PPP1R16B, PPP1R2, PPP1R9A, PPP2R5A, PPT2, PRCP, PRDM1, PRDM16, PRDM8, PRDX1, PRDX2, PRDX5, PRELID1, PRELP, PREX1, PREX2, PRG4, PRKAR1B, PRKCH, PRKCZ, PRKG1, PRKN, PROS1, PROX1, PRRX1, PRRX2, PRSS23, PRUNE2, PRXL2A, PRXL2B, PRXL2C, PSAP, PSD3, PSIP1, PSMB1, PSMB2, PSMB3, PSMB5, PSMB6, PSMB7, PSMB9, PSMD13, PSME1, PSORS1C1, PTBP2, PTCHD4, PTGDS, PTGER4, PTGES2, PTGFR, PTGFRN, PTGR1, PTGS2, PTK2, PTMA, PTMS, PTP4A3, PTPN14, PTPN3, PTPN5, PTPRB, PTPRD, PTPRE, PTPRG, PTPRK, PTPRM, PTPRS, PTRH1, PTTG1IP, PTX3, PXDC1, PXDN, PXK, QKI, RAB11A, RAB11FIP1, RAB13, RAB21, RAB31, RAB32, RAB34, RAB3C, RAB3IL1, RAB8B, RAB9A, RAC1, RACK1, RAD51B, RADIL, RAI14, RALA, RALB, RALGAPA1, RALGDS, RAMP2, RAMP3, RANBP1, RANBP9, RAPGEF1, RAPGEF2, RAPGEF4, RAPGEF5, RARRES1, RARRES2, RASA4, RASAL2, RASD1, RASGRF2, RASGRP3, RASSF8, RASSF9, RB1, RBKS, RBM38, RBM7, RBM8A, RBP1, RBP4, RBP7, RCAN1, RCAN2, RCN2, RCN3, RDH14, RDX, RECK, REEP1, REEP3, REEP5, REL, RELN, RESF1, RETREG1, REXO2, RFK, RFLNB, RFTN1, RFXANK, RGCC, RGS10, RGS16, RGS3, RHOB, RHOBTB3, RHOC, RHOD, RHOJ, RHOQ, RHOU, RILPL2, RIN2, RNASE1, RNASEH2C, RND1, RND3, RNF144B, RNF152, RNF19A, RNF19B, RNF24, RNF5, RNF7, RNH1, RO60, ROBO1, ROBO3, ROBO4, ROCK2, ROGDI, ROR1, RORA, RPAIN, RPGR, RPN2, RRAD, RRAGA, RRAS, RRBP1, RRM2B, RSL1D1, RSPO3, RSRP1, RSU1, RTKN, RTL8C, RTN4, RUNDC3B, RUNX1, RUNX1T1, RUNX2, RYR3, S100A10, S100A16, S100A4, S100A6, S1PR1, SAMD4A, SAMHD1, SAT1, SAT2, SAV1, SBF2, SCAND1, SCARA3, SCARB1, SCARB2, SCN1B, SCN3A, SCN3B, SCRG1, SCRN1, SCX, SDC2, SDC3, SDC4, SDCBP, SDCCAG8, SDF2L1, SDK1, SEC11A, SEC11C, SEC14L1, SEC14L2, SEC24D, SEC61A1, SEC61B, SEL1L3, SELE, SELENOM, SELENOP, SELENOT, SELENOW, SELP, SEMA3A, SEMA3C, SEMA3D, SEMA3E, SEMA3G, SEMA6A, SENP7, SEPHS1, SEPHS2, SEPTIN11, SEPTIN2, SEPTIN6, SEPTIN9, SERINC1, SERINC2, SERINC5, SERPINB1, SERPINB6, SERPINE1, SERPINE2, SERPINF1, SERPING1, SERPINH1, SERTAD1, SESN3, SESTD1, SETBP1, SFMBT2, SFRP2, SFRP4, SGCB, SGCD, SGCE, SGIP1, SGK1, SGMS2, SH3BGRL2, SH3BGRL3, SH3BP5, SH3D19, SH3GL1, SH3PXD2A, SH3PXD2B, SHC1, SHC2, SHE, SIN3B, SINHCAF, SIPA1L1, SIPA1L2, SIRPA, SIRT2, SKIL, SKP1, SLC12A2, SLC16A11, SLC16A14, SLC16A3, SLC1A5, SLC22A23, SLC24A1, SLC25A25, SLC25A29, SLC25A39, SLC25A4, SLC25A5, SLC26A2, SLC26A4, SLC27A3, SLC29A1, SLC2A3, SLC38A1, SLC38A2, SLC38A4, SLC39A14, SLC3A2, SLC40A1, SLC41A1, SLC43A2, SLC43A3, SLC44A2, SLC45A3, SLC45A4, SLC48A1, SLC50A1, SLC5A3, SLC60A1, SLC6A6, SLC75A1, SLC7A1, SLC7A7, SLC8A1, SLC9A9, SLCO2A1, SLCO2B1, SLCO4A1, SLFN5, SLIT3, SMAD1, SMAD5, SMAGP, SMARCA1, SMC6, SMIM10L1, SMIM3, SMOC1, SMOC2, SMS, SMYD2, SNAI1, SNAPIN, SNCA, SNCAIP, SNCG, SNED1, SNRPD1, SNTG2, SNX2, SNX25, SNX3, SOBP, SOCS2, SOCS3, SOD2, SOD3, SORBS1, SORT1, SOS1, SOX13, SOX17, SOX18, SOX4, SOX5, SOX7, SP110, SPAG4, SPAG9, SPARC, SPARCL1, SPCS1, SPCS2, SPECC1, SPHK1, SPON1, SPON2, SPP1, SPPL3, SPRY1, SPRY4, SPSB3, SPTBN1, SPTLC2, SQSTM1, SRGAP3, SRGN, SRI, SRP14, SRP72, SRPX, SRSF2, SRSF3, SRSF7, SSB, SSBP2, SSC5D, SSH1, SSNA1, SSPN, SSR2, SSR4, SSUH2, ST3GAL1, ST3GAL6, ST6GAL1, ST6GALNAC3, ST8SIA4, STAB2, STAP2, STC1, STEAP1, STEAP4, STIM2, STK10, STK25, STK32B, STK38L, STMN1, STMP1, STOM, STOML2, STON2, STOX2, STRAP, STX10, STX11, STX12, STX7, STXBP6, SUCLG1, SULF1, SULF2, SULT1C4, SUN2, SVIL, SVIP, SWAP70, SYNE1, SYNE2, SYNGR2, SYNJ2, SYNM, SYNPO, SYPL1, SYS1, SYT1, SYT11, SYTL2, TAB2, TACC1, TACC2, TACR1, TACSTD2, TAGLN2, TAMALIN, TANC2, TAP1, TBC1D1, TBC1D22A, TBC1D4, TBC1D5, TBC1D8, TBC1D9, TBX1, TBX3, TC2N, TCEAL9, TCF15, TCF4, TCF7L1, TCIM, TCN2, TCP1, TCTN3, TEK, TENM3, TENT5A, TERF2IP, TESC, TEX264, TEX30, TEX9, TFF3, TFPI, TFPI2, TGFB1, TGFB1I1, TGFB2, TGFB3, TGFBI, TGFBR2, TGFBR3, THADA, THBD, THBS2, THBS3, THBS4, THEM6, THSD4, THSD7A, THY1, TIE1, TIFA, TIMM13, TIMP1, TIMP2, TIMP3, TIPARP, TIPE1, TIPE3, TJP1, TLE1, TLE4, TLE5, TLL1, TM2D1, TM4SF1, TM4SF18, TM6SF1, TM7SF3, TMBIM4, TMBIM6, TMC7, TMCC1, TMED3, TMEM100, TMEM109, TMEM115, TMEM119, TMEM120A, TMEM123, TMEM135, TMEM14A, TMEM176A, TMEM176B, TMEM178A, TMEM179B, TMEM204, TMEM205, TMEM217, TMEM222, TMEM255B, TMEM273, TMEM45A, TMEM47, TMEM50A, TMEM51, TMEM70, TMEM98, TMOD1, TMSB10, TMTC1, TMTC2, TMX3, TNC, TNFAIP1, TNFAIP3, TNFAIP6, TNFRSF10B, TNFRSF10D, TNFRSF11A, TNFRSF14, TNFRSF1A, TNFRSF1B, TNFRSF4, TNFSF10, TNFSF12, TNFSF9, TNIK, TNIP2, TNS1, TNXB, TOR4A, TOX2, TP53BP1, TP53I11, TP53I13, TP53I3, TPBG, TPD52L1, TPGS2, TPM1, TPM2, TPM3, TPO, TPPP3, TPST2, TPT1, TRAK1, TRAPPC1, TRAPPC6A, TRIAP1, TRIB1, TRIB3, TRIO, TRIOBP, TRIP6, TRMT9B, TRPS1, TSC22D1, TSC22D3, TSHZ2, TSPAN1, TSPAN11, TSPAN12, TSPAN13, TSPAN14, TSPAN15, TSPAN18, TSPAN2, TSPAN4, TSPAN5, TSPAN6, TSPAN7, TSPAN9, TSPO, TTC3, TTN, TUBA1A, TUBA1B, TUBA1C, TUBA4A, TUBB, TUBB2A, TUBB4B, TUBB6, TUFM, TUSC3, TWIST1, TWSG1, TXN, TXNIP, TXNL4A, TXNRD2, TYMP, TYMS, TYROBP, UACA, UBB, UBC, UBE2B, UBE2E2, UBE2H, UBE2J1, UBE2N, UBE2S, UBTD1, UCP2, UFD1, UGCG, UGDH, UGP2, UHRF2, ULK4, UNC5B, UPP1, UQCC2, UQCR10, UQCRC2, USP31, USP33, UTRN, VAMP5, VASH1, VASN, VASP, VAV3, VCAN, VDAC3, VEGFA, VEGFB, VEGFC, VEZT, VIM, VKORC1, VMP1, VPS25, VPS35L, VSIR, VWA1, VWF, WARS1, WDFY3, WDR83OS, WFS1, WIPF1, WTAP, WWC3, WWOX, WWP1, XAF1, XBP1, YBX1, YBX3, YES1, YIF1A, YIPF3, YIPF5, YPEL2, YWHAH, YWHAQ, ZBTB10, ZBTB16, ZBTB20, ZBTB38, ZC3H12A, ZC3H8, ZC3HAV1, ZDHHC14, ZDHHC17, ZDHHC3, ZDHHC9, ZEB1, ZEB2, ZFAND2A, ZFAND5, ZFHX3, ZFP36, ZFP36L1, ZFP36L2, ZFPM2, ZMAT3, ZMYND8, ZNF195, ZNF22, ZNF267, ZNF331, ZNF385D, ZNF428, ZNF462, ZNF521, ZNF608, ZNF703, ZNF704, ZNF706, ZNF827, ZSWIM7

Column: 41413_2025_501_MOESM9_ESM.xlsx-Metaprogram_hubgenes-metaprogram1
Genes (100): ADAM28, ANKRD22, AREG, BASP1, BCL11A, BCL2A1, BTF3, BTG1, CCL17, CCL22, CCND2, CCR7, CD1C, CD1E, CD48, CD52, CD74, CD83, CEBPD, CFP, CLEC10A, COTL1, COXFA4L3, CPVL, CREM, CST3, CST7, CSTA, CTSH, CXCL10, CXCL11, CXCL9, CXCR4, CYTIP, DAPP1, DNAJA1, EEF1A1, EEF1B2, EIF1, EIF3F, EREG, FAU, FCER1A, FCGR2B, FCN1, FLT3, G0S2, GAPT, GBP5, GPAT3, GPR183, HCST, HERPUD1, HLA-B, HLA-DMA, HLA-DPA1, HLA-DPB1, HLA-DQA1, HLA-DQA2, HLA-DQB1, HLA-DRA, HLA-DRB1, HLA-DRB5, IDO1, IL1B, IL1R2, IL7R, JAML, LAD1, LAMP3, LGALS2, LIMD2, LSP1, LYZ, MARCKSL1, NACA, NPM1, NR4A3, PKIB, PLD4, PLSCR1, PNRC1, PPA1, RACK1, RALA, RGS2, RILPL2, SAT1, SERP1, SERPINA1, SERPINB9, SLAMF7, SLCO5A1, SRGN, STX11, TMSB10, TNFRSF4, TPT1, TRAF1, UBA52

Column: 41413_2025_501_MOESM9_ESM.xlsx-Metaprogram_hubgenes-metaprogram2
Genes (100): ANLN, ARHGAP11A, ASPM, AURKB, BIRC5, BUB1, BUB1B, CCNA2, CCNB1, CCNB2, CDC20, CDCA2, CDCA3, CDCA5, CDCA8, CDK1, CDKN3, CENPA, CENPF, CENPM, CENPW, CEP55, CIT, CKAP2, CKAP2L, CKS1B, DEPDC1, DIAPH3, DLGAP5, DTYMK, E2F8, ESCO2, FOXM1, GTSE1, H1-3, H1-5, H3C2, H3C7, H4C3, HJURP, HMGB1, HMGB2, HMGB3, HMGN2, HMMR, KIF11, KIF14, KIF15, KIF18B, KIF20A, KIF23, KIF2C, KIF4A, KIFC1, KNL1, LMNB1, MAD2L1, MELK, MKI67, MND1, MYBL2, NCAPG, NCAPH, NDC80, NEIL3, NEK2, NUF2, NUSAP1, PBK, PCLAF, PIMREG, PKMYT1, PLK1, PRC1, PTTG1, RAD51AP1, RRM2, SAC3D1, SGO1, SGO2, SHCBP1, SKA1, SKA3, SMC2, SMC4, SPC25, STMN1, TACC3, TK1, TOP2A, TPX2, TROAP, TTK, TUBA1B, TUBA1C, TUBB, TYMS, UBE2C, UBE2T, ZWINT

Column: 41413_2025_501_MOESM9_ESM.xlsx-Metaprogram_hubgenes-metaprogram3
Genes (98): ACP2, ACP5, AKR1A1, ANXA4, APOC1, APOE, ASAH1, ATP6AP1, ATP6AP2, ATP6V0B, ATP6V0E1, ATP6V1F, ATP6V1G1, BCAP31, BLVRB, BRI3, C1QA, C1QB, C1QC, C3AR1, CAP1, CCL18, CD14, CD63, CD68, CD9, CFD, COMT, CSTB, CTSB, CTSD, CTSS, CTSZ, CYBB, DHRS7, DOK2, DPP7, DPYSL2, EMP3, FABP3, FCGR3A, FLNA, FOLR2, FTH1, FTL, FUCA1, GAL, GLUL, GPNMB, GRN, IGSF6, ISCU, ITGAM, LGALS3, LILRB4, LIPA, LPL, MARCO, MATK, NCF1, NPC2, PCDH19, PEPD, PLD3, PRDX1, PSAP, PYCARD, RAB5C, RGCC, RHOG, RNASE1, RNH1, S100A11, S100A4, S100A6, S100A8, S100A9, SH3BGRL, SH3BGRL3, SLC48A1, SLC7A7, SPI1, SPOCD1, SPP1, TALDO1, TCIRG1, TM4SF19, TMEM114, TMEM176B, TMEM37, TMSB4X, TREM2, TSPO, TXN, TYROBP, UNC93B1, VAMP3, VSIG4

Column: 41413_2025_501_MOESM9_ESM.xlsx-Metaprogram_hubgenes-metaprogram4
Genes (100): ABI3BP, ADAMTS2, AEBP1, AKR1C2, ANGPTL2, ASPN, BGN, C1R, C1S, CALD1, CAV1, CCDC80, CDH11, CDO1, CFH, CHI3L2, CILP, CLU, CNN3, COL12A1, COL14A1, COL1A1, COL1A2, COL3A1, COL5A1, COL5A2, COL6A1, COL6A2, COL6A3, COMP, COXFA4L2, CRTAC1, CTHRC1, DCN, DKK3, DPT, ECM2, EDIL3, EFEMP2, ENPP1, FAP, FBLN1, FBN1, FKBP10, FMOD, FN1, FNDC1, FRMD6, FSTL1, GJA1, HTRA1, IGFBP6, IGFBP7, ISLR, LIMA1, LRRC15, LUM, MFGE8, MGP, MMP2, MRC2, MXRA5, MXRA7, MXRA8, NBL1, NNMT, OGN, PCOLCE, PCOLCE2, PDGFRA, PDGFRB, PDGFRL, PDPN, PLA2G2A, PLAC9, PLOD2, POSTN, PPIC, PRELP, PRG4, PRRX1, RCN3, RETREG1, RGS3, SCRG1, SELENOM, SERPING1, SERPINH1, SMOC2, SOD3, SPARC, SPON2, SSPN, STEAP1, THBS2, THBS4, THY1, TNC, TNXB, TWIST1

Column: 41413_2025_501_MOESM9_ESM.xlsx-Metaprogram_hubgenes-metaprogram5
Genes (92): ABCA1, ABI1, ABL2, ADK, AKAP13, AMPD3, ANTXR2, ARHGAP26, ASAP1, ATP13A3, ATP6V1H, ATXN1, B3GNT5, BCAT1, CD44, CFAP161, CPEB4, CSGALNACT2, DISP1, DOCK4, DOT1L, DPYD, DSE, DTNA, DYNC1H1, EIF4E, ELL2, EPB41L3, ERBIN, ETS2, F13A1, FMN1, FMNL2, FNDC3A, FNDC3B, FNIP2, FOXO3, GLS, GSAP, HIVEP2, IL6R, ITPR2, KIF13B, KIF1B, LCP2, LHFPL2, MAML2, MAP2K3, MAPK6, MCTP1, MFHAS1, MYO5A, MYO9B, NOTCH2, NRIP1, NRP1, NRP2, OGT, PDE4DIP, PEAK1, PELI1, PPARG, RAPH1, RASGEF1B, RASGRP3, RBM47, RUNX1, RYBP, SERTAD2, SESTD1, SGMS1, SLC11A2, SLC16A10, SLC4A7, SLC9A9, SNX9, SPRED1, ST3GAL6, STAB1, STARD13, STK10, THBD, TIAM1, TNS3, TRIB1, TRIO, USP12, YTHDF3, ZC3H12C, ZEB2, ZHX2, ZSWIM6

Column: 41413_2025_501_MOESM18_ESM.pdf-0-fibro_Macro
Genes (5): CD44, ITGA8, ITGA9, ITGAV, ITGB5

Column: 41413_2025_501_MOESM19_ESM.pdf-1-Unnamed_2
Genes (7): COL1A1, COL1A2, COL3A1, COL5A1, DCN, FN1, LUM
